Paper: PMC3531513
Gene lists read by software from the paper's tables and supplementary files (Rummagene). Names were converted to human gene symbols, whatever the organism studied; row order is not kept.

Column: ppat.1003077.s001.xls-Sheet1-Gene_name
Caption: encoding VCAM1, CXCL12 and CCL14. A list of these 373 genes is provided in **Table S1**  List of genes significantly (p<0.05) modulated in vaccinated and protected calves compared to naïve and vaccinated/unprotected animals. PBMC were isolated from prior to M. bovis infection and stimulated with bovine PPD-B. In ‘weighted proportions fold change’ column strength of red colour indicate degree of up-regulated, of green, down-regulated genes.(XLS)  Click here for additional data file
Genes (552): ZSCAN26 AMIGO3 SH2D4A IGF2BP3 EXOSC4 GRWD1 CCL3 SNX18 EDN1 AP1S2 DCTPP1 MEIS3 ALAS1 GEN1 ALG13 MAP2K6 SLC31A1 AKT3 ENAH FMO5 IL7R NCLN CHGA CD300LF TET2 ETV3L NBEAL1 ITGB3 GPD2 ZNFX1 SF3B4 CDC25A TMEM106B ORC1 SEPSECS MAGEF1 TBC1D9B ZFP30 ZNF175 PDK1 TH HYKK GRAMD2B CCN2 TNFSF14 VEGFA CXCR5 ANKRD33 SLCO4A1 FUCA2 SLFN11 NOL6 MOSPD2 SYCP3 C1QA CDT1 ZNF624 SAMD9 MFSD11 IDH1 DENND10 TPD52 FLT3 PCYOX1 ARSK GRAMD1A LPIN2 METTL1 RBL2 APOE CTPS1 REV3L NDRG3 CAPRIN2 STX12 PDE1B DOCK6 RAMP3 IFITM3 GPM6A ZNF527 GPSM2 RDH13 IGFBP3 SCN3A TMEM40 PRKRA CCDC102A ZNF12 ANKRD50 NCAM2 F2RL1 SAA1 FBXO44 SPC24 TMTC1 CLDND1 ZMYM2 TRPV4 C2 THOP1 NELFCD ZMYM6 GRHPR MTFP1 NDST3 MVB12B CCDC86 CTU1 RUVBL2 RCOR3 TIE1 HVCN1 MTFR2 PLEKHA5 RRAS APPL1 PYCR1 MYBL1 NAALADL1 MANBA IRF4 CNNM2 MYBL2 TINAGL1 ZNF420 NTN1 SVBP IFI44 TCAF1 CCDC18 CYB5A HTR3E GUK1 ASAP2 ZNF382 USP28 ILDR2 IPMK ALDH7A1 FRMD6 SOBP HES4 ZNF248 SSBP2 RPP21 DCAF6 P2RY14 SDHAF2 CHAF1A ERLEC1 DNAH7 DECR1 ZNF345 NUSAP1 RAB18 PML BRWD1 CD1A DHX40 NIBAN1 SLC17A9 CRTAM CA8 BMPR2 DHRS1 ACOT7 MCM10 HJURP BMP4 CCND2 DLL1 NAA16 KIF18B RSAD2 IFI16 TENM4 FFAR2 SPAG5 NPR2 SMC5 CARS1 DTYMK TMEM67 LFNG PROKR2 SALL2 MRPL16 REEP5 ATRX VCL UHRF1 CKB PAK1 CFAP44 NFKBIB AGL P2RX7 AGTPBP1 MT3 DRC10 LSR ARHGEF12 INTS5 CYP2U1 ZNF518A PRMT1 BSPRY OSBPL6 LGALS3BP WDR87 ACAD10 CDCA8 IFNG TRIM25 TNFRSF12A IFRD2 KLF7 IL33R PIM2 RELB LGALS9 RNF130 AKAP5 TGDS PLPP1 FAM89A TIMP2 SLC35A5 DENND2C LY6E KDM6A ZNF572 WLS CCL14 CDK1 GSDMD DMTF1 RBL1 NCF4 CD300E PRF1 ATG4D OSBPL11 ARRDC3 BATF TLR7 NAV3 CENPT UBC ARHGEF16 EPS8 CHAF1B CYP4V2 ADAR CCDC112 MRPL2 SNX5 CPEB3 SAP30 XPR1 IL22 FLT3LG MX2 IFT80 UBE2C PROKR1 CSGALNACT2 TAPBP GNAI1 SLC19A1 CACNB2 CCDC15 RBP4 RBCK1 EEPD1 FBXL20 SRGAP1 PTPRO TNFRSF25 PLEKHN1 LRP12 EFNA1 MFSD2A CAMK1 HACD1 GSDMA ADORA3 INHBA CHST11 ZNF547 BCS1L DISC1 STAT5A PIK3C2A ARID4A FADD AAK1 OMG ZPBP2 SLC38A9 CDC20 THUMPD2 IL37 MELK CCDC88A NFKB2 ZNF529 JAG1 MPZL3 STK17B PSIP1 BOLA3 BRI3BP ESPL1 ZNF432 HNMT CEP97 KCTD7 SFT2D2 VPS13C ZNF454 RALGAPA2 FASTKD4 CDK14 KIF20A SRPK2 ARHGEF10L ALMS1 FFAR4 KMT5C BCL6 REC8 MPC2 LAG3 PIKFYVE TMTC4 TRPC1 CPT1C OGT FARSA CLEC4G RAD54L FAM117B CHTF18 GCNA SMARCD3 SBNO2 LIN54 ARMC2 SDCCAG8 ZNF283 HSPH1 SEMA6A APRT CLCN3 SGO2 LOXL3 DDX19B GALM ZBED5 APBB2 FAT4 PICALM GPR183 CIDEA ABCC5 ARHGAP19 NOC4L WDR19 RUSC2 PSMB5 COX7A1 TRAF4 CCL16 FUT4 TMEM145 KPNA5 SNAI1 CRTAP GXYLT1 BCL2L12 LIF BAK1 EVI5 CXCL13 CCDC77 PPIF NACAD CHCHD4 SNX2 RHBDF1 PHOSPHO2 TMEM184C MEF2A DNPEP LTBP2 HLA-A BPTF PPP5C GADD45G KIF4A HMGA1 SMC4 SLC29A1 CDKN1C MPP7 CEP55 C1QBP MBTD1 EFCAB7 CD302 PDZK1 HSP90AB1 RECQL4 ST3GAL6 CD209 ZFP14 CALD1 EPS15 CCNI SLC7A5 MYBBP1A BCL2 TMEM71 CASP1 VARS1 CRLS1 ZMIZ2 TARS3 UBN2 RIT1 IL18BP MED12L RAB20 TDRD6 PSMB2 CPA3 PKD1L3 TRMT61A OSBPL8 PLA2G7 HECA PLA2G4A C7 ZFP2 TNFRSF4 RRM2B GJA4 AQP9 APAF1 AGRN HES6 TRAF2 EIF2AK2 EPB41L2 ARMCX3 PHB1 KIF15 C1QC ESCO2 KCP KRABD2 TREX1 TGM2 CCT5 EMILIN2 SCN9A TRIM2 NAGA SGCB UGT1A6 IFIT2 ST7L TNFRSF18 HRH1 PNISR CCM2 FAIM MYO5A ZFP62 CKS1B ADD3 USP18 UTP4 GPR31 CTSK IFI35 B4GALT6 CCDC125 CCNB2 PSMF1 TM6SF2 PGM2L1 MICU3 SLC7A8 TMEM170B SPART CDCP1 KLF5 N4BP2 STMN1 CD68 SYNJ2 TLR6 TMTC3 CYP1B1 FARP1 IL13 ZNF10 MAGI3 CA4 BBS9 KNTC1 IKZF4 RNPC3 SMARCA2 S100B DBN1 CCDC66 PRKD3 SEL1L3 RHBDF2 MOGAT1 ITCH INSR TMEM156 QKI PLVAP RUFY2 BCL2L2 ASPDH LAX1 SH3BGRL TSC1 ANKRD26 CACNA1E DUSP4 CSF1 SCG5 CMPK2 MMP13 PPP1R3D SMOX LAMA3 PIGC ZNF593 PLOD2 GPR137B CXCR3 UTRN SNX24

Column: ppat.1003077.s001.xls-list-295_or_C
Genes (249): IGFBP3 SAA1 TH BAK1 GSDMD CLDND1 PROKR1 PROKR2 GJA4 RUSC2 LAX1 ITGB3 BCL6 SPC24 PLEKHN1 PPIF ZNFX1 DTYMK TRAF2 MMP13 SF3B4 SH2D4A REC8 CHCHD4 IKZF4 UTP4 GRWD1 MPP7 EDN1 MPC2 MYBBP1A VARS1 APBB2 ARHGEF16 PTPRO CDK1 RAB20 INTS5 HLA-A ESPL1 IFITM3 SPAG5 ERLEC1 CDCA8 NOC4L CCL3 THOP1 SLCO4A1 NFKBIB INHBA NAV3 CCNB2 MRPL16 TNFRSF4 NCF4 LGALS3BP HJURP SLC29A1 DOCK6 IFNG SBNO2 IL18BP C2 MX2 TRAF4 MELK KIF20A BCL2 LPIN2 EIF2AK2 CCDC86 RBP4 MYBL1 CA4 TM6SF2 NUSAP1 KIF18B ORC1 BCL2L12 COX7A1 FFAR2 GPD2 TGM2 CCM2 PPP5C MRPL2 IL22 MT3 IFIT2 DHRS1 SCN9A PPP1R3D NFKB2 ETV3L FLT3LG UBC TRPV4 PRMT1 TMEM170B TRIM25 RAMP3 DNPEP CMPK2 LTBP2 IL33R MTFP1 RHBDF1 F2RL1 KLF5 DCTPP1 TINAGL1 CEP55 APRT KNTC1 CASP1 CKS1B PIM2 KMT5C IFRD2 PRF1 TREX1 SYNJ2 PML CYP1B1 CCDC102A CDC25A UBE2C MFSD2A CARS1 ANKRD33 PSMB2 CHAF1A CD300LF TNFRSF12A CHTF18 ZNF593 CLCN3 LAG3 HES6 HSPH1 UHRF1 FFAR4 CDKN1C GRAMD1A SOBP NACAD ASPDH RELB RBCK1 ZMIZ2 CCN2 BOLA3 NCLN DLL1 FUT4 IFI35 TRMT61A DDX19B LGALS9 RRAS NTN1 TNFSF14 GADD45G TNFRSF18 GUK1 HMGA1 USP18 RPP21 MCM10 CXCR3 MTFR2 RSAD2 ALAS1 SLC19A1 AMIGO3 SDHAF2 CTU1 HSP90AB1 MED12L PSMB5 CHAF1B EPS8 RDH13 CPT1C EXOSC4 CCND2 FASTKD4 SLC7A5 LY6E SLC17A9 FADD CTPS1 TNFRSF25 NOL6 ESCO2 MYBL2 GRHPR RECQL4 CDCP1 METTL1 HES4 CCT5 PDE1B ATG4D ACOT7 PSMF1 PIGC TMEM40 GRAMD2B SLFN11 TAPBP STAT5A RAD54L PHB1 BCS1L IL37 FLT3 AGRN CHGA FARSA JAG1 CHST11 IFI16 ADAR CSF1 KCP CXCR5 CDC20 PYCR1 IRF4 BRI3BP RHBDF2 CENPT SAMD9 DUSP4 ZNF382 C1QBP CKB CDT1 KIF15 KIF4A BATF LIF IFI44 P2RY14 P2RX7 RUVBL2 IL13 GPR31

Column: ppat.1003077.s001.xls-list-373-_or_C-
Genes (304): HRH1 MEF2A KLF7 PGM2L1 PDZK1 ACAD10 ARMC2 CRTAM TARS3 DISC1 NELFCD NDST3 ASAP2 ALMS1 RIT1 MOSPD2 SNX2 NDRG3 TMTC4 FRMD6 PCYOX1 SALL2 GALM TRPC1 ZNF248 ZNF12 CPEB3 CYP2U1 SEMA6A ANKRD50 WLS ZFP62 KCTD7 RNF130 ADD3 LAMA3 GPR183 VCL EEPD1 WDR87 QKI GXYLT1 ST3GAL6 SMOX TMEM71 SNAI1 CRTAP ARMCX3 REV3L NCAM2 NBEAL1 ZNF624 NAALADL1 ARRDC3 UTRN CD300E VEGFA NIBAN1 TRIM2 TMEM106B FMO5 FBXL20 S100B TET2 ZSCAN26 TIE1 EFNA1 C7 CD209 ZBED5 TMEM145 TGDS CFAP44 GNAI1 BSPRY CCDC18 EMILIN2 ZFP2 HVCN1 CEP97 ZMYM6 GCNA ANKRD26 TIMP2 BMP4 USP28 DCAF6 SCG5 ZMYM2 MAGI3 SLC31A1 FUCA2 PIK3C2A MVB12B ARSK TENM4 UBN2 PLA2G7 IFT80 CPA3 FAIM AP1S2 DENND10 ARID4A DECR1 SNX18 THUMPD2 CCDC66 TCAF1 BCL2L2 SNX5 LRP12 ADORA3 ZNF283 PLPP1 BPTF C1QC TBC1D9B EVI5 SYCP3 SFT2D2 ST7L SGO2 GPSM2 SEL1L3 GPM6A INSR MBTD1 TLR7 SLC38A9 SH3BGRL IGF2BP3 SVBP PSIP1 ZFP14 STX12 CYB5A ZPBP2 REEP5 CACNA1E CCDC112 APPL1 RNPC3 ZNF547 NAGA PRKD3 SAP30 CA8 MFSD11 AAK1 OSBPL8 GPR137B EPS15 CCDC77 RBL1 WDR19 ZNF527 TMTC3 FBXO44 DHX40 BMPR2 ZFP30 N4BP2 BBS9 PIKFYVE TMEM67 PKD1L3 ARHGAP19 BRWD1 CAMK1 ZNF518A HACD1 ZNF175 SCN3A ENAH PLOD2 PLVAP DENND2C OSBPL11 SGCB B4GALT6 FAM117B DNAH7 STK17B ZNF10 TMEM184C DBN1 EFCAB7 CACNB2 CSGALNACT2 SMC5 LFNG CD1A ZNF432 CCL14 FAT4 CRLS1 CCDC15 RUFY2 SRGAP1 DMTF1 ALG13 AQP9 RCOR3 ILDR2 APOE IL7R SMC4 MICU3 MOGAT1 CCDC125 MYO5A XPR1 CD68 AKT3 C1QA FARP1 ZNF454 KPNA5 SSBP2 MAP2K6 PLA2G4A SMARCD3 MEIS3 KRABD2 ZNF345 CCDC88A HTR3E ZNF420 MAGEF1 TDRD6 IDH1 NAA16 SLC35A5 ALDH7A1 PLEKHA5 ZNF572 TMTC1 SPART OGT RRM2B UGT1A6 VPS13C ZNF529 CLEC4G SMARCA2 GEN1 ARHGEF12 RAB18 OMG ABCC5 RBL2 CIDEA DRC10 HYKK AKAP5 GSDMA AGL SLC7A8 CYP4V2 PHOSPHO2 FAM89A CNNM2 MPZL3 LSR NPR2 MANBA CCNI AGTPBP1 STMN1 PNISR SDCCAG8 PAK1 SRPK2 ATRX IPMK PDK1 ZNF382 RALGAPA2 HECA EPB41L2 ITCH CCL16 LIN54 LOXL3 TSC1 PICALM TPD52 SNX24 OSBPL6 ARHGEF10L CTSK CALD1 CD302 KDM6A TMEM156 APAF1 TLR6 SEPSECS HNMT CAPRIN2 PRKRA CDK14 CXCL13
